Paper: PMC8683753
Source: Rummagene, which extracts columns of genes from supplementary tables. Genes are given as human symbols even where the study used another organism, and not in the table's order.

Column: main.nxml--Antigen
Caption: fixed tissues were taken and labelled using a range of antibodies as detailed in **Table 3**  Details of antibodies used for immunohistochemical labelling of tissue sections. Isotype and reagent controls were included for all test groups, as well as positive control ovine tissue sections. For tissues fixed with zinc fixative, no antigen retrieval methods were used. ‘Incubation’ column refers to the primary antibody incubation step. RT: room temperature. * Sections blocked for 30 min using 2% (v/v) milk in TBS immediately prior to application of primary antibodyCD3CD19CD163CD80MAC387α-SMACD271CTGFCD34Col IIITenascin-CKi-67
Genes (7): CCN2, CD163, CD19, CD34, CD80, NGFR, S100A9
